Gene lists read by software from the paper's tables and supplementary files (Rummagene). Names were converted to human gene symbols, whatever the organism studied; row order is not kept.

Genes (17): AHNAK2 AKAP13 DOCK6 EYS FDFT1 KIR2DL1 KRT4 MUC16 MUC4 NBPF15 OBSCN PLEC RBMXL3 SYNE1 TP53 TTN ZNF469
Column: Table_1.xlsx-Table_S6-Cox_regression_between_genomic_alterations_and_recurrence_after_BCG_therapy
Caption: to check the tumor status. Additional details on the NMIBC cohort are summarized in **Table S1**  Click here for additional data file

Genes (1279): A2M A2ML1 AARS1 AASDH ABCA10 ABCA13 ABCA2 ABCA9 ABHD11 ABTB3 ACACB ACAD10 ACADS ACCS ACE ACSF3 ACSL3 ACTR5 ACY1 ADAM19 ADAM21 ADAMTS15 ADAMTS18 ADAMTSL1 ADAP2 ADCY4 ADGRE3 ADGRF1 ADGRV1 ADH6 ADRA2C AFG2A AGBL2 AGO1 AGRN AHDC1 AHNAK AHNAK2 AIG1 AKAP10 AKAP13 AKAP3 AKNA ALDH16A1 ALDH1L1 ALDH9A1 ALG2 ALMS1 ALPK3 AMY2B ANGPTL4 ANKFY1 ANKIB1 ANKLE2 ANKRD13C ANKRD40 ANTXR2 AOC2 AP1G2 AP2A2 AP3B2 APPL1 ARHGAP29 ARHGEF1 ARHGEF10 ARHGEF11 ARHGEF15 ARHGEF33 ARHGEF37 ARHGEF6 ARID1B ARID2 ARL6IP5 ARMC5 ARMC6 ARMC8 ARMCX4 ASAP1 ASB7 ASB8 ASCC3 ASL ASNS ASPM ASXL2 ATAD2 ATAD2B ATAD5 ATG7 ATG9A ATM ATP10A ATP1A1 ATP2C1 ATP8B1 ATRIP ATRX ATXN7 AUP1 AUTS2 AXIN1 AXIN2 B3GALNT2 BANP BAP1 BAZ2B BBS9 BCKDK BCL6 BCOR BCR BICRA BIRC6 BLCAP BLM BLTP1 BLTP3A BLVRA BMS1 BRAF BRCA1 BRCC3 BRD10 BRD2 BRD7 BTBD1 BTBD10 BTBD16 BTN3A1 C11orf58 C11orf96 C14orf93 C1QC C1QTNF6 C1R C1orf50 C3 C6orf132 CABIN1 CACHD1 CAMSAP1 CAND2 CAPN1 CAPN15 CARD11 CARF CARMIL1 CASP10 CASP2 CBLC CCAR2 CCDC170 CCDC171 CCDC40 CCDC73 CCNI CCZ1 CD101 CD248 CD6 CD86 CDC42BPA CDC50B CDC73 CDCA5 CDH23 CDH5 CDH6 CDIN1 CDK13 CDKL1 CDKN1A CDS1 CEACAM19 CEL CELSR3 CENPE CEP104 CEP112 CEP170 CEP170B CEP70 CEP72 CEP89 CERKL CERS5 CFAP44 CFH CHD1 CHD8 CHD9 CHST12 CHST14 CHSY3 CHTF18 CIMAP1A CIPC CKAP5 CLCA4 CLDN18 CLEC18A CLHC1 CLMN CMPK2 CNBD2 CNGA1 CNOT6L CNTF CNTN1 CNTN4 COBLL1 COCH COL12A1 COL15A1 COL22A1 COL6A2 COL7A1 COMT COX18 COX4I1 COX7A2L CPAMD8 CPEB4 CPLANE1 CR1 CRISPLD2 CROT CRPPA CRTAC1 CSGALNACT1 CSPG4 CSPP1 CSRP1 CTBS CTCF CTNNA3 CTNS CTPS2 CTSF CTSZ CTTNBP2 CUL7 CUL9 CUX2 CYP1B1 CYP2A6 CYP2D6 CYP39A1 DAG1 DAPK1 DAPK3 DCAF6 DCDC2B DCHS1 DDRGK1 DDX20 DDX41 DDX46 DDX51 DENND1A DENND2A DENND4B DGKA DGLUCY DHTKD1 DHX16 DHX29 DHX38 DHX40 DHX57 DIAPH2 DIAPH3 DIPK1B DISC1 DISP2 DLG5 DMPK DMXL2 DNAAF2 DNAAF5 DNAH1 DNAH14 DNAH17 DNAH5 DNAJB9 DNHD1 DNM3 DNPH1 DOCK11 DOCK6 DOP1B DOT1L DPY19L4 DPYD DRD4 DSEL DSG2 DST DTNB DTX2 DUOX2 DUSP10 DVL1 DYNC1H1 DYNC2H1 DYNLT2B DYRK3 E4F1 EBNA1BP2 ECSIT EDEM1 EEA1 EEF1D EFCAB13 EFS EIF2AK3 EIF2D EIF5 EIPR1 ELAC2 ELAPOR2 ELOA ELP6 EMID1 EML5 EML6 ENO3 ENTPD3 ENTPD4 EPB41L4A EPB41L5 EPHA1 EPHA3 EPHB2 EPS15L1 ERAP1 ERBB3 ERCC3 ERICH6B ESAM ETFDH EXD3 EXO1 EXPH5 EYS F13A1 F5 FAAH2 FAAP100 FAAP24 FADD FAF1 FAHD2B FAIM FAM120A FAM20A FAN1 FANCD2 FANCI FAT3 FAT4 FBXL8 FBXO7 FBXW10 FBXW8 FCER1A FCGBP FCMR FECH FERMT2 FERMT3 FERRY3 FGD4 FGFR3 FHDC1 FHIP2A FKBP15 FKRP FLG FLNB FLYWCH1 FOCAD FOLR2 FOXP2 FPR1 FRMD8 FRRS1 FSBP FSIP2 FUT2 FXR2 FYTTD1 GABPA GAL3ST4 GALNT5 GAN GARIN1A GASK1A GATB GBA2 GBE1 GBP4 GCNA GDF9 GEN1 GHR GJB1 GJB2 GJC1 GLCCI1 GLCE GMPPA GNB2 GNRHR GOLGA3 GOLGA8O GOLGB1 GOLPH3 GON4L GPANK1 GPATCH1 GPHN GPN2 GPNMB GPR141 GPR179 GPR65 GPR75-ASB3 GRIK2 GRK3 GRSF1 GTF2IRD1 GTF3C1 GUCY1A2 GUCY2C H1-3 H3C10 H6PD HACL1 HACL2 HADH HAS2 HASPIN HAUS5 HDAC4 HDAC6 HDHD3 HEATR4 HEATR5A HEMGN HERC2 HEXD HHIP HID1 HIPK1 HIVEP1 HLA-DRB5 HMCES HNRNPLL HNRNPM HNRNPUL1 HOOK2 HOXA2 HRAS HSD17B4 HSD3B7 HSPA6 HSPB3 HTR3E HTRA2 HUWE1 HYAL1 HYAL2 HYDIN IDS IDUA IFITM10 IFRD1 IFT122 IGHMBP2 IGSF3 IGSF9B IKZF3 IL17RD IL20RA IL7R ING2 INPP5F INSR INSYN2A INTS5 INTS7 IPMK IPO8 IRF3 ITCH ITGA5 ITGAE ITPKB ITPR2 ITPR3 ITPRID2 ITSN1 IWS1 JPH2 KCNH8 KDM7A KIAA0232 KIAA0753 KIAA1671 KIDINS220 KIF12 KIF13B KIF1B KIF21B KIF3C KIN KLC3 KLF5 KLHDC7A KLHDC8B KLHL17 KLHL5 KNL1 KRT13 KRT23 KRT6B LAMA1 LAMA2 LAMB1 LAMB3 LAP3 LARGE1 LARP1B LATS2 LCAT LETMD1 LGALS3BP LGALS9 LGMN LGR5 LHX4 LIG4 LIMS1 LINS1 LIPE LMAN2 LMO7 LMOD2 LNPEP LNX2 LONP2 LONRF1 LPIN1 LPIN2 LPIN3 LRBA LRCH1 LRIG2 LRIG3 LRP1B LRRC3 LRRC8D LRRK1 LTBP3 LYPLAL1 LZTR1 MACF1 MACROD2 MAGEB16 MAGEE1 MAGI1 MAML1 MAML2 MANBA MANF MAP3K1 MAP3K12 MAP3K20 MAP3K6 MAP3K7CL MAP3K9 MAPK13 MAPK7 MAPK8IP3 MARCKS MARF1 MARK2 MAZ MB21D2 MBD1 MCM2 MCM9 MDN1 ME3 MECOM MED1 MED12 MED13 MED14 MEGF11 MEGF8 MELK MERTK MEX3D MFSD1 MFSD11 MFSD6L MGA MIB2 MICAL2 MICALL1 MIEF2 MLEC MLF2 MLLT6 MMP10 MMP13 MNDA MOCS3 MOGAT2 MON2 MORC4 MPI MPPE1 MRPL34 MRPL39 MRPL43 MRPL49 MRPL58 MS4A14 MS4A4A MSH3 MTAP MTDH MTHFSD MTMR10 MTMR14 MTOR MTUS1 MTUS2 MUC4 MUS81 MVP MXRA8 MYCBP2 MYH11 MYH7B MYO15A MYO15B MYO1D MYO1E MYO1H MYO3A MYO5A MYO5B MYOM2 MYOT NAAA NAALADL1 NAB1 NAT10 NAT8 NAV2 NBAS NBEA NBPF10 NBPF15 NBPF20 NBPF9 NCAPD3 NCAPG NCKAP1L NCKAP5L NCOA5 NCOA6 NCOR1 NCOR2 NDRG4 NDST1 NDUFB11 NDUFS1 NDUFV3 NEB NEBL NEDD4 NEFH NEU3 NFASC NFXL1 NID2 NIN NIPSNAP3A NME7 NOL11 NOM1 NOP14 NOP53 NOSTRIN NPEPL1 NPIPB11 NPIPB3 NPRL3 NQO1 NRDC NRF1 NRG1 NRG4 NRK NSUN2 NSUN4 NT5C1B NUDCD1 NUDT16L1 NUDT9 NUP107 NUP153 NUP98 NWD2 OAF OBSCN OGDH OLFML1 OMA1 OMD OR11H6 OR11H7 OR13C2 OR2AE1 OR51B4 OR52B6 OR52L1 OR52N2 OR5P2 OR5V1 OR8G5 OSBPL9 OSTM1 OXA1L OXR1 P2RX4 P3H4 P4HA3 PABIR2 PACS2 PADI1 PAK4 PALB2 PARD3B PARP4 PASK PBX3 PBXIP1 PCBP4 PCDH11Y PCDH15 PCDHA2 PCDHA6 PCDHB10 PCDHB11 PCDHB12 PCDHB15 PCDHB4 PCDHB6 PCDHB7 PCDHGA12 PCDHGB1 PCDHGC3 PCF11 PCGF1 PCGF2 PCK2 PCNX3 PCP4L1 PCSK6 PDCD1LG2 PDE3A PDE7B PDF PDS5B PDSS2 PDXDC1 PDZD2 PEX12 PFKFB3 PGM2 PHF12 PHKG1 PHKG2 PHLDB2 PHLPP1 PI4K2A PIEZO1 PIGZ PIH1D1 PIK3C2A PIK3C2B PIK3CA PIK3CB PINK1 PIP4K2C PIP5K1C PJA1 PKD1 PKHD1 PLA1A PLA2G4A PLA2G4F PLAA PLCB3 PLD3 PLEC PLEKHF2 PLEKHH2 PLEKHH3 PLEKHN1 PLIN4 PLOD2 PLXNA1 PLXNA2 PLXNB2 PLXNC1 PLXND1 PMEL PMFBP1 PML PMM2 PODXL POGK POLD3 POLE POLG POLH POLK POLR1C POLR1G POMT1 POP1 POPDC2 POTEE POTEI PPARG PPP1R12A PPP1R13B PPP1R2 PPP1R21 PPP3CB PRAM1 PRDM15 PRKCA PRKD1 PRMT2IP PROM1 PROS1 PRR29 PSG2 PSMB3 PSMF1 PSTPIP1 PTAR1 PTCH1 PTGS2 PTMS PTOV1 PTP4A2 PTPN14 PTPRC PTPRF PTPRJ PTPRU PUM2 PUS1 PXDN PXK PXN RAB31 RAB3IP RAB7A RAD50 RAD54L2 RAD9A RALGAPA2 RALGDS RANBP17 RANBP3 RANBP3L RANBP6 RAPGEF5 RBBP8NL RBM12 RBM3 RBM47 RBM4B RBMXL3 RBSN RC3H1 RCC1L REEP4 REG4 REPS1 REV3L RFC2 RFWD3 RGPD2 RGPD4 RHEX RHOJ RHOT2 RIC3 RICTOR RIN2 RINL RNASE2 RNASE4 RNASEL RNF103 RNF113B RNF19A RNF207 RNF213 ROCK2 RORA RPL36A RPN1 RPS6KA4 RRP36 RSPH3 RSRC2 RTEL1 RTP4 RUSC1 RWDD2B RWDD3 RXFP2 RXRA RYBP RYR2 RYR3 SACK1D SACK1H SANBR SARM1 SATB2 SBDS SBF2 SCAF11 SCAMP5 SCARF1 SCN9A SDK1 SEC14L1 SEC24D SELENON SERHL2 SERPINB5 SETD1B SETMAR SF3B4 SFI1 SFXN4 SH2B3 SH3D19 SHPRH SHROOM3 SHROOM4 SIDT1 SIDT2 SIGLEC5 SIPA1L3 SIRPB1 SIX5 SLC12A2 SLC15A3 SLC16A14 SLC19A1 SLC1A4 SLC24A1 SLC25A17 SLC25A27 SLC25A3 SLC25A40 SLC26A1 SLC27A1 SLC2A6 SLC35E1 SLC37A1 SLC38A10 SLC38A6 SLC4A11 SLC4A1AP SLC7A6OS SLC9A8 SLCO2A1 SLCO2B1 SLCO4A1 SLFN11 SLIT3 SLTM SMARCA2 SMC5 SMCHD1 SMG6 SMPD1 SNAP47 SND1 SNRNP200 SNRNP25 SNX29 SNX32 SNX4 SOAT1 SOD2 SORBS2 SORBS3 SOX5 SOX9 SP100 SPATA31F1 SPATA31H1 SPATA7 SPEF2 SPG11 SPOCK3 SPOUT1 SPRY2 SPSB2 SPTBN5 SQLE SRCAP SREBF2 SREK1 STAM STARD9 STEAP3 STIM2 STK11 STK24 STK32A STOX1 STPG1 STRC STRN4 STX11 STX16 STXBP3 STYX STYXL1 SUPT16H SUPT5H SURF2 SUSD2 SVEP1 SYF2 SYMPK SYNE1 SYNE2 SYNPO2 SYT11 SZT2 TACSTD2 TADA2B TAF3 TAGAP TANC2 TANGO6 TAOK3 TAP2 TARBP1 TARS1 TAS2R30 TAS2R60 TASOR2 TBC1D10B TBC1D13 TBC1D2 TBC1D20 TBC1D2B TBC1D30 TBC1D5 TBC1D9B TBL3 TCF7 TCF7L2 TDP2 TDRD7 TELO2 TENT4B TET2 TEX14 TFB1M TG TGFB1 TGFBI THBS2 TIMP3 TIPIN TLE2 TLN1 TLR1 TLR7 TMCO4 TMED8 TMEM117 TMEM175 TMEM184B TMEM209 TMEM219 TMEM245 TMF1 TMTC1 TNNI2 TOP3A TP53 TP53BP1 TPP2 TPRN TRAFD1 TRANK1 TRAPPC13 TRERF1 TRIM35 TRIM45 TRIO TRIP10 TRIP11 TRIP12 TRMO TRNAU1AP TRPC4AP TRPS1 TRPV4 TSC2 TSEN2 TSEN54 TSHR TSHZ3 TSNARE1 TSPYL6 TSTD1 TTC13 TTC14 TTC17 TTC22 TTC39C TTC6 TTC7A TTC8 TTI1 TTLL5 TTLL7 TTN TUBA1C TUBB6 TUBGCP6 TULP1 TYSND1 TYW2 UACA UBA1 UBAP2 UBR4 UBXN11 UFL1 UGT1A3 UGT2B7 UNC13B UNC13C USO1 USP33 USP34 USP36 USP53 UTRN VAC14 VAT1 VCAN VDR VMA12 VPS13D VPS16 VPS41 VPS53 VWA8 VWDE VWF WARS1 WDFY3 WDFY4 WDHD1 WDR1 WDR18 WDR27 WDR47 WDR7 WDR72 WDR90 WNK2 WNK4 WWOX XPNPEP1 XRN2 XXYLT1 XYLB XYLT2 YKT6 YTHDF1 YTHDF3 ZBED5 ZBTB16 ZBTB20 ZBTB3 ZBTB32 ZBTB46 ZBTB48 ZBTB6 ZBTB7C ZC3H12B ZC3H13 ZC3H15 ZC3H3 ZC3HAV1 ZCCHC12 ZCCHC7 ZDBF2 ZDHHC12 ZER1 ZFAND4 ZFAT ZFC3H1 ZFHX3 ZFHX4 ZFYVE26 ZGRF1 ZKSCAN2 ZMAT3 ZNF114 ZNF14 ZNF142 ZNF16 ZNF160 ZNF17 ZNF211 ZNF235 ZNF268 ZNF33B ZNF354B ZNF407 ZNF44 ZNF454 ZNF460 ZNF462 ZNF469 ZNF473 ZNF525 ZNF540 ZNF594 ZNF608 ZNF620 ZNF649 ZNF652 ZNF700 ZNF732 ZNF76 ZNF774 ZNF778 ZNF814 ZNF827 ZNF836 ZNF839 ZNF875 ZNF99 ZNRD2 ZSCAN20 ZSCAN31 ZSCAN4 ZSCAN9 ZSWIM8 ZYX ZZZ3
Column: Table_1.xlsx-Table_S7-Unnamed_7
Caption: to check the tumor status. Additional details on the NMIBC cohort are summarized in **Table S1**  Click here for additional data file

Genes (64): ADORA2A B2M CD160 CD244 CD27 CD274 CD276 CD40 CD40LG CD48 CD70 CD80 CD86 CD96 CSF1R CTLA4 CXCL12 CXCR4 ENTPD1 HAVCR2 HHLA2 ICOS ICOSLG IDO1 IL10 IL10RB IL2RA IL6 IL6R KDR KLRC1 KLRK1 LAG3 LTA MICB NT5E PDCD1 PDCD1LG2 PTEN PVR RAET1E STAT1 STAT3 STING1 TAP1 TAP2 TAPBP TGFB1 TGFBR1 TIGIT TMIGD2 TNFRSF13B TNFRSF13C TNFRSF14 TNFRSF17 TNFRSF18 TNFRSF25 TNFRSF4 TNFRSF8 TNFRSF9 TNFSF13 TNFSF13B TNFSF14 TNFSF18
Column: Table_1.xlsx-Table_S10-List_of_immune_regulatory_genes
Caption: to check the tumor status. Additional details on the NMIBC cohort are summarized in **Table S1**  Click here for additional data file

Paper: PMC8930202
